Gene lists read by software from the paper's tables and supplementary files (Rummagene). Names were converted to human gene symbols, whatever the organism studied; row order is not kept.

Genes (1244): AKAP5, KIF12, STX11, SFMBT2, DHRS9, TMT1A, MLXIPL, FCGR2B, HSD17B11, BICD1, UTS2, LTB, LAMP5, CHRFAM7A, RASD1, CXCL3, KIF4A, CXCL2, SPHK1, CYBRD1, PCSK2, SLC16A5, SYT11, XCL2, SFRP4, DPP10, NDC80, CD3G, CHST11, FANCD2, NHSL1, MT1X, OAS3, CCR7, CHST2, AMPD1, TRPV6, SHCBP1, GRAMD2A, FMO5, CYP3A4, HACL1, OTOP3, RHEX, ACVR1C, THEMIS2, NAT8, USP18, KIF2C, SIT1, LEF1, SLC28A2, TNFRSF13B, CDCA2, RHBDL1, C19orf38, TBX21, IL17RE, FCMR, FCGR3B, ABCC3, BLM, UVSSA, AKR1C3, TRIP13, SLC16A4, AIM2, UBD, CYP4F3, BMP7, SNX10, SYNE4, APOBEC3G, LGALS9C, SIRPG, SERPINB5, DOK2, ABCA5, PHYH, MX1, TAGAP, SSTR1, GC, NLRP2, SYT8, TRPV2, PCSK4, HAPLN2, ACRBP, CD300A, ADGRF1, RASAL3, RASSF2, AADAC, S100A8, UGT1A4, ELL3, RUMY2, PFKFB4, ME1, CHI3L1, CARD16, MADCAM1, TRIM69, IL10, MMP28, GLYCTK, CD8B, TIFAB, ACAD11, LY6H, IFI6, NEK10, SEMA4A, POU2AF2, CGAS, RNF182, DAPP1, NQO1, LPIN3, PCDH7, STX19, SH2D2A, ACTB, CIP2A, CENPF, TINAG, RHOBTB2, CD3D, KCNAB2, PSTPIP1, ANXA13, BLVRA, SP110, UBASH3A, ARHGAP42, SETD9, LPIN1, PSME2, P2RY11, SLC35G1, F13A1, NAMPT, SLC5A11, MSN, VNN2, RSAD2, BTN2A2, CCR5, GPR55, SH3PXD2B, SH2D3C, CYP2C18, ZBP1, FGF7, BMX, DIRAS3, FN3K, ACAP1, LONRF3, SP140, SAMD9, SPPL2B, IFI27, PLEKHO1, ADH6, SELPLG, NNMT, WIPF3, CD160, CXCL5, PCLAF, GSTA1, RHOH, SPI1, BUB1, TRPM2, SLC46A3, AQP10, ITPRIPL1, FCGR1A, CCL4, C4B, CES4A, RNF213, LAX1, F2RL2, ARL14, H3C10, CMBL, AKR1C2, CYBB, ACSF2, KLK13, ABI3, TPSG1, C17orf67, NRXN1, SPN, KCNN3, TOX2, FCRLA, PAG1, HJURP, SLC1A5, CCK, FSD1L, SEMA7A, SLC2A1, UGT1A10, RUNX3, SIGLEC15, TMEM80, GPR82, IL16, SLAMF7, JAK3, AVIL, NKX6-3, NEURL3, CD79B, B4GALT6, MKRN3, AOAH, DOCK2, OAS2, NFATC1, EBI3, RIPK2, IL32, LIPF, AMACR, RASSF5, CFTR, SLC15A3, CD28, CDC42BPG, PCBP3, BATF2, IKZF1, FLCN, HLA-E, ADH4, SLC2A7, MRAP2, SLC15A1, WDR49, CD7, KLRD1, SAMD9L, PPP1R16B, SLC38A1, CCL19, DUSP2, APOL6, MMP11, C4A, GCNT4, IL2RA, BMF, CD72, PLA2G7, ICAM1, HTR1D, BEST4, GZMA, HPGD, BASP1, FASLG, MT1M, TMEM158, AUNIP, IL27RA, FGFR3, FFAR2, NHERF4, STRADB, TRIM36, CD163L1, ELMO3, S1PR2, TEF, TBC1D10C, TCP11L1, PKLR, ZNF540, C1orf54, PARP9, ANXA3, GAS2, CCL23, MS4A10, RGN, MT1G, APOL1, SOAT2, MYZAP, CASP5, CDCA5, PRXL2A, ZC3H12C, ABCG1, GZMH, LAP3, WAS, TNFRSF19, PROM1, CD53, TRAFD1, CES1, NOXA1, MUC4, OAS1, E2F5, RUMY1, OAT, SCAMP5, ALDH1A2, ST3GAL1, FGR, DOCK11, FRMD3, ETV2, ACAP3, SERPINB9, TRAF1, THBD, GSDME, SAT2, FPR1, KYNU, CCDC69, TLCD4, NELL2, GPR171, TREH, TNFRSF6B, SLC25A15, LILRB2, REC8, NICOL1, LMTK1, VAV1, FAM25G, CRIP3, CASP1, SLC2A5, LFNG, CFB, LAMP3, SORBS3, ACSL1, CD2, AKAP9, PKMYT1, MOB3A, BCHE, NATD1, CDHR3, PMAIP1, ENKUR, H2AC18, XCR1, PPARGC1A, C6orf141, TCHP, SELENOW, TLR8, KCNK15, ERICH5, NXPE3, CMTM4, TMSB10, ADAM19, CD79A, CD83, CPNE6, SLC6A8, AKR1C1, ADCY2, KCNK16, PSMB9, TMEM163, THRB, TENM3, SPATA25, FCN3, OSBPL7, DDTL, RPH3AL, IGF2BP1, PPP2R3A, G6PC1, IFNG, OASL, SMOC1, OSMR, IKZF3, RASGRP1, FCN1, IFITM2, GPX2, CHST5, ADAMTS2, IL12RB1, CAPN13, SLC19A1, ISX, NCAPG, GRB10, OSBP2, COL17A1, PRR5L, BBC3, MCM10, PRKN, GMFG, PTPN22, EPS8L3, CD40, RINL, ITGB7, TRHDE, ABCB4, FDCSP, CD27, MTURN, CYP26B1, PARP14, LTF, CDH16, CCDC152, ENTPD5, ADCY6, S1PR1, SERPINF1, CNTFR, SLC25A37, CD226, TMEM86B, ITK, CHAD, DDO, RCSD1, IKZF2, TFF1, MXRA5, IRF9, SH2D6, GPT2, FNBP1, TTC36, ALS2CL, PCK2, CCL3L3, ZAP70, IFI44, THEMIS, VSTM2A, IFITM3, SERPINA1, BATF, HCLS1, SLA2, CNTN1, SASH3, KIFC3, PNCK, CAMK2N1, CR1, MKI67, WARS1, TRPV3, CEP55, GBP4, MMP24, PLSCR1, CPZ, RUMY4, ABCC2, MAPKAPK3, SPINK2, BATF3, LDHD, CYREN, RELT, SELENOP, RARB, SHISAL2A, CD38, IDUA, LCN2, LTA, CMKLR1, LPXN, CXCR5, IFITM1, FAM184A, HROB, IFI16, PSMB8, CD69, TMSB4X, INPP5D, C16orf54, TSNARE1, IGF2BP3, NUGGC, PPP1R36, ST6GAL1, HBA1, TACC3, SELP, MUC3A, HLF, CEACAM18, KCNK10, TRAT1, ASPDH, NOS2, TRIB3, GZMM, SLC2A3, ADA2, CD36, CD37, CSTA, CST7, KIF11, ITM2C, FMNL1, PTH2R, P2RY6, STAP1, BFSP2, ELOVL5, GPR65, GATM, CD8A, PML, NETO2, FOXM1, MYO1G, PTTG1, VPREB3, VILL, TAPBPL, ACBD4, PAPLN, IFIT3, ARG2, SHISAL1, TGFBR3L, AGAP2, PRR11, PREX1, CD3E, SCG5, ETS1, RGL4, E2F2, TNFSF8, UGT1A3, NFKBIZ, CBX7, MMP12, FCRL4, TIGIT, SLC38A11, DNASE1, CASTOR2, MZB1, CYP4F12, CYP2D6, AKR1B10, FST, TRMT61B, DUSP26, SDR16C5, GPRIN2, STAMBPL1, STAT3, SNX32, CDC25B, PRKAB2, TNFSF11, LY6E, GBP5, CNN2, BANK1, CALHM6, SCN3B, TLL1, GZMB, AKNA, SLC2A2, CCR6, GBP2, FCRL5, HERC6, CLDN2, CYSLTR2, UBE2C, OGN, CEACAM7, HGD, ISG15, HLA-DOB, SLC1A3, CORO1A, NXPE1, FAM222A, PTPRCAP, TMEM229A, MMP9, TNFRSF9, ARHGDIB, PIK3CD, C2, H2BC5, BCL2L10, APOH, CYTH4, DERL3, ENGASE, HLA-DOA, SLC46A1, NEK2, GAL3ST1, SLC5A4, ASPG, CELF2, SNX30, CHST13, AURKB, ADH1C, WDFY4, ASB2, PTPN7, NCF1, AIFM3, PDCD1, MATN2, SLC5A12, PPP1R18, ANO7, SCAPER, PPP1R1A, VRK1, CD180, PDPN, DUOX2, TRPM6, HSH2D, TGM2, LPCAT1, WIPF1, ADAMTS13, LCN15, GLB1L, CBS, GPAT3, OBSCN, IFI30, PRKCB, SLA, TMEM184A, IL18BP, LMO4, PTGES, IL24, IRF1, RHOD, APBB1IP, IFI35, DDX60, DUSP4, ACADM, CXCR6, SLC28A1, ADI1, MOCOS, RAPGEF4, CXCR4, RNF145, C1orf162, LIMK1, DISP2, PIWIL4, KLHDC1, MNMIP1, ELMO1, PNOC, ICOS, BTN3A1, TMIGD2, HVCN1, CEACAM6, CARD11, GCSAM, HLA-DRB5, ATF3, SAMSN1, FGL2, CLEC17A, BTK, SNX20, TPX2, GTSE1, NCAPH, GDPD1, SKAP1, ARVCF, TMEM25, NBEAL1, MAP4K1, BAIAP3, SERPING1, TNF, HLA-F, SSX2IP, RNF122, PTPRC, OXCT1, ARHGEF3, RARRES1, SLCO4A1, MEF2B, RAC2, HLA-B, MT1E, MAP3K8, SLC13A2, CMTM7, ZC3H12A, SLC6A9, AGT, SLC6A12, LCK, FREM1, HYI, TNIP3, PCED1B, IGFBP4, LPL, PYHIN1, SLPI, NFIX, SNX22, SCN4B, PRKCQ, CCL20, CEACAM19, FRMD1, GPR183, IL9R, CYP4F2, ADPRHL1, FAM20A, CXCL9, GPSM3, NIBAN3, CIITA, SH2D1A, S100A1, SORD, PAQR7, SMOX, FKBP11, TMPRSS15, CD163, LIMD2, MANF, RGS11, KPNA2, PDCD1LG2, CDHR5, DUOXA2, MT1F, CYP2C9, BRME1, DMBT1, C1QB, LY86, HEATR4, GSTA4, ACCS, FAM78A, MPEG1, P2RX5, LTK, PRKD1, PHLPP2, CD5, XCL1, MYBL2, ACP3, CD24, LYL1, TIMD4, PRF1, TMEM52, CCN4, IGFLR1, H2AC13, SPAG5, TCL1A, LRG1, ENPP5, GJB3, CCR9, PARVB, STARD5, HPS5, SMIM1, REEP1, FTCD, ARHGAP9, SIK1, CDKL1, GPR174, VSIG10, KCNE2, SGTB, HIVEP3, CLEC2B, S1PR4, PBLD, RFTN1, SLC4A4, KLRK1, CD84, TYMP, IGSF23, LIAT1, HASPIN, TNFRSF13C, NT5E, GALNT14, IKBKE, NUP93, LCP2, B3GNT6, CIART, MND1, CYFIP2, SLAMF6, SYNE3, IL1B, IPCEF1, RAB40B, FCGR3A, SOCS1, ITGB2, KLHL6, CD274, PHF19, ROBO1, SERPINA3, SLC17A4, NEURL2, WNT11, MMP3, MYL4, CCL28, GPNMB, GPR132, ALDOB, SERPINA9, TACSTD2, STK10, JAK2, DNASE1L3, NCALD, MYOT, CMPK2, HLA-DQB1, SAA2, UHRF1, ANXA6, LRRC17, ETV7, FCER1G, TOP2A, MT1H, CLSPN, PLK1, GLS, GNGT2, E2F3, LRAT, ARHGDIG, HPGDS, MCOLN2, PTPRO, DUSP10, MRO, GIMAP4, CD101, CDC42EP5, LAT, SLC11A2, SKA3, TFPI, S100P, LGALS9, MS4A8, ARL15, PLA2G2D, HAPLN1, FBP2, HLA-DPB1, PLEK, PLAAT4, IL21R, IGLL5, RUBCNL, GSTA2, IFI27L1, VWF, ADSS1, SRM, EGR2, P2RY8, VNN1, ABCC1, VIPR1, LIN7B, HMGCS2, CFP, SH2D7, SPC24, CDKN2B, SCTR, RIPOR2, CCDC183, LAMC2, CLIC3, CLEC9A, HLA-DRB1, DENND2D, ST3GAL5, UBE2L6, DPEP1, OXT, APOBR, APOLD1, MT1A, ANKAR, PI3, PDIA2, TMEM200A, CCNE1, NLRC3, LGALS2, EPSTI1, SLC7A5, RAPGEFL1, BTLA, CTLA4, ZNFX1, ABCG2, ST8SIA4, UNC5D, ARHGAP30, EPN3, APOBEC3D, NCR3, TLR10, SLC1A7, SHISA5, PTK6, PRKG2, REG3G, REG1B, KRT2, CRELD2, CCNF, EPHA10, SLC4A7, KIF21B, IL18R1, EMILIN2, ISG20, MATCAP2, UNC93A, HK3, GPR18, ADAMTS9, NRTN, ALDH3A1, S1PR3, CYP2C19, CD52, LAIR2, GPR68, NT5DC2, WNT9B, POU2F2, C19orf33, PLXNA3, KLK11, FAM25C, SRGN, DOK3, KLRC2, SARM1, MSMB, SLC23A3, RGS19, GRAMD1B, SLAMF8, UTS2B, SPTLC3, MYEOV, LSP1, HOMER2, HLA-DPA1, IFI44L, BCL2A1, CHP2, EDN3, MS4A1, NUP210, CLEC2D, TNFSF13B, HERC5, MNDA, NFKBIE, PDZK1IP1, LBH, GRAP2, MEP1B, F13B, GNG13, FOLH1, AMBP, EXOC3L4, TAC3, BIRC3, CEACAM21, ASPA, FBP1, GLDC, UGT2B7, POU2AF1, CNDP1, SLC25A48, FASN, GABRE, DHDH, SMPDL3B, DTX1, GCLM, SEMA6C, OBSL1, SELL, PPL, CNGA1, SLC26A3, NR0B2, MX2, CCL3, SLC10A2, PITPNC1, PNPLA7, FCER1A, ARL4C, SLFN5, SOCS3, TNFSF13, ADCK5, SLC34A3, FCGR2A, UPB1, CTTNBP2, BCAS4, HES6, P2RY10, PTAFR, SCIMP, RNF207, CDK3, PKHD1L1, IL12RB2, RAB17, FYB1, CXCL13, CCL4L2, PTPN6, CXCL1, CCR1, APOA1, GRK3, HAPLN3, SLC26A1, S100A9, PIM2, HCST, SIGLEC10, SFRP5, CA2, CHI3L2, LMNTD2, GLYATL1, DEF6, GYPC, CXCL11, IFIT1, GABRB3, SLC2A6, AKR1C4, LILRB4, CYP3A7, MOCS1, ARHGAP25, TSHZ2, PLEKHF1, SHMT1, COL25A1, GABRA2, GSG1, ALDH1A1, DEFB131A, TICRR, IGSF9, CTSV, SLC5A9, CCR10, FGD6, CD19, DYSF, DIRAS2, LGALS9B, PCK1, STK17A, CDK20, VTN, TNFAIP2, PDE6G, TRAF3IP3, BTN3A3, SLC6A14, UGT2A3, B2M, C4BPB, CD6, ABCA1, DOCK8, IYD, ITGAL, NLRC5, NCKAP1L, TMEM132E, RASGRP2, SH3KBP1, L3MBTL1, LIME1, TMED6, PF4V1, TMEM220, FCHO1, SHD, LILRB3, PAX5, MIGA1, ZNF528, CD96, TMEM131L, GNA14, SLC6A13, CENPW, AGMO, CD244, LAPTM5, GABARAPL1, LILRA5, MCOLN3, TM4SF4, TYMS, RAB33A, TRIM3, MMP25, TSPAN1, PARVG, DHRS4, BST2, TAP1, GUCA2B, APOBEC3C, LCP1, ASPHD2, DKK4, ACADSB, CEACAM5, CXCL10, HK2, RDH5, MT2A, MTMR11, SKA1, MAOB, PSG4, ESRRG, PVRIG, NKG7, CA11, HELZ2, STAT1, BCO1, APOBEC3F, SI, CCL18, GHRH, KLRC3, KCND3, CRTAM, GULP1, TRIM22, IDO1, CD86, ACAT1, SLC9A2, SULT1B1, SAA1, AKR7A3, LAG3, USP2, MUC1, CCL5, PIPOX, NEU4, TNFRSF11B, FGD3, GIMAP5, CLIC6, F10, SUSD3, FCRL6, GBP1, RRM2, RNF128, MAPRE3, EPHX1
Column: mmc2.xlsx-DE_EED_vs_Ctl_test1262genes-1262_differentialy_expressed_DE_genes_between_EED_and_Ctl_in_the_test_set_using_DeSEq_and_GeneSpring; mmc2.xlsx-DE_EED_vs_Ctl_test1262genes-Unnamed_13
Caption: Supplementary Dataset 1

Genes (708): BTNL3, RAB17, EPS8L2, AGR2, ASPA, GDA, MAB21L4, MICAL1, SFI1, AQP10, ATG16L2, CRIP3, SH2D6, PRR15, MYL4, THSD4, SEC31B, CLSPN, SACK1D, RNF186, DNHD1, GSDME, BUB1, CBS, SLC9A3, FAM184A, ZNF577, PRCD, CDK3, MICALL2, NEIL1, CCNA2, TMEM86B, FKBP11, C1orf115, TMPRSS6, SPATA25, PCK1, HGF, CCNB2, STBD1, TSPOAP1, MMP11, TNFSF15, ADAMTSL5, PARP6, TAP1, ZNF821, DLGAP5, FGFR3, HPX, TSNARE1, JPH1, NPIPB11, CDK18, DNASE1, KIFC3, SYT8, GBP5, MKRN3, CLIC6, ARHGAP42, ENPP3, HK2, FCRL5, CAMK2N1, ERCC6L, GUCA2B, INTS6L, KPNA2, ZNF257, CCDC146, ANXA13, BMP8B, BMP8A, GNLY, NPNT, VSTM2A, EFNA1, ABTB1, UNKL, ABCC2, PILRB, SORBS3, ADAMTS10, PHLPP2, ADM, TNFRSF9, NABP1, SLC16A5, YPEL3, BEST4, PTTG1, MCM10, PTH2R, TIGIT, OBSCN, IGFBP3, PIWIL2, PCSK4, IRS2, FADS6, ADCY2, ABCG5, SLC34A3, GNRH1, FLCN, RRM2, KLKB1, CEACAM7, UGT1A5, SIGLEC15, PRR11, DGAT2, LRRC75B, SEMA6C, KIF12, KLHDC1, GGT1, CIB2, PHLDB3, GRB7, ACCS, ALDH1A2, SLC31A2, COL25A1, XRCC4, DKK4, NPEPL1, C17orf67, GLI4, ASAH2B, AUNIP, KIF11, PNISR, CYP2S1, RUMY2, SAT2, CXCL11, SLC1A7, TPX2, TNIP3, RPL39L, GOLGA8N, ZNF418, ABCA6, NR1I3, CYP3A7, PCLAF, CA9, CDCA8, TSHZ1, CTSE, CLRN1, CSAD, RACGAP1, SPEG, ENHO, SLC10A2, CDC14A, C2, TPSG1, DIRAS2, SLC6A14, FCGR1A, SPHK1, NOXA1, MAPKBP1, CXCL3, LAMB2, LSMEM1, CLDND2, MTMR11, IL11RA, MEGF6, SPINK4, DNAH1, SPSB1, LRAT, MZF1, ECT2, CHKB, CDH16, SLC46A1, NSMF, POU5F1, RAPGEFL1, RBM6, ADCY9, GALNT5, IGF2BP1, VEGFA, RHOBTB2, SLC52A3, PROCA1, F11, AGBL2, GINS4, ENO3, ZSCAN30, CYP2B6, GDPD1, ZFYVE28, MERTK, OSBP2, SLC19A1, KCNN3, SLC28A1, GUCA2A, NKD2, SAA1, MT1G, JCHAIN, ASPRV1, KLRC1, TMEM74B, GADD45B, AMY2B, FBXO2, HLF, GABRE, UPB1, MAPK8IP3, SLC13A2, CATSPER2, IFIT2, TENT5C, CD24, SSUH2, IFRD1, SLC25A27, TLL1, ANKAR, RHBDL1, C1QTNF12, TEF, CDC42BPG, CENPI, SCAMP5, ZNF415, ADH4, CDHR5, SLC37A2, KIFC2, ENGASE, OXCT1, ARHGEF16, EVPL, RCN3, HMMR, PKIB, PNPLA7, TGFBR3L, LMNTD2, SPRED3, CYP2C9, GOLGA8A, PMM1, WIPF3, CENPW, F2RL2, PRKG2, TMEM220, HAPLN4, DERL3, IGSF23, RUMY4, SLC6A13, UPK3BL1, UGT1A3, SOAT2, HAPLN2, MMP12, CYP4F2, EDN1, PDZD7, LAMA1, MEP1A, SCN3B, ACER2, ADAMTS13, CPT1B, IL18, TM4SF5, NELL2, CA4, RAB6B, ADI1, SPA17, LDHB, BCO2, CHRNA5, SYCP2, SLC17A4, ABCB1, MT1M, WDR19, UBE2S, NETO2, MYO15B, CCNL1, GABBR1, HRH2, AGT, TSPAN1, ANKRD9, G6PC1, NEU4, AGAP6, TTLL3, KIF2C, MME, CXADR, MEP1B, ARRDC2, CDK20, CPNE6, VSIG10L, SLC25A42, ADAMDEC1, REG1B, PTPRH, AIFM3, RASSF10, TP53I13, ALS2CL, IRF7, WNT9B, TRIM3, APOH, MELK, TTC36, CAPN13, TBC1D2, SLC6A12, FOLH1, EGFL8, IRF5, FCGR3A, BMP1, C4BPB, PHLDA2, NPIPB4, TRPV6, CD40LG, LRP8, KIF4A, CHST13, STOM, CEACAM20, VNN1, GAL3ST1, SLC15A1, MNMIP1, NAALADL1, PPARGC1A, KDM8, LBX2, PFKFB4, GZMB, TNFSF13B, ZBTB48, PLIN2, PLD4, CKAP4, CHI3L1, TRIP13, PSAT1, ZNF692, LTB4R, RHOU, OIT3, HSPA4L, PDZK1, STAT1, CCL13, TMEM37, PRODH, ASPDH, CHRFAM7A, TREH, NPC1L1, USP2, SLC5A11, PTPRR, SLC39A5, MAD2L1, WNT3, ZNF512B, SLC19A3, TMEM150A, SLC2A5, GLTPD2, AMN, PNPLA2, SLC6A19, RNF182, SORD, FIBIN, CLC, CHAD, TXK, SLC49A3, HSF4, CCR10, MROH6, LPL, SLC39A4, DMXL2, REG3G, PLOD2, GIGYF1, CCL8, TMEM132E, CD247, CA7, CYP2J2, CDC20, OXT, AGMO, NUAK2, TSSK6, SNX32, LAIR2, DST, LCN12, RSRP1, ECHDC2, SELENOP, ANO9, MAMDC4, ABCA5, SEMA3B, MMP3, ALDH4A1, CA11, SLC5A1, PER1, AGAP4, ALDOB, PLA2G6, E2F5, ANK3, CENPA, COL16A1, SLC26A1, MS4A10, KCNK15, CA3, PXDC1, DUSP4, SUSD2, NATD1, BST1, DHDH, COL6A5, RIMKLB, PSORS1C1, SLC36A1, EPHB6, AMDHD2, PAQR7, SMOC2, LRG1, PTN, SH2D1B, SAA2, H3C6, APOA4, FGF7, GBP1, GDPD2, EXOC3L4, NFATC4, ACP3, DBP, GGH, NIBAN3, OTOP3, SLC22A5, CEP55, LIN7B, MLXIPL, FCGR3B, GPT2, TRPM6, LAMB3, ACSF2, SLC22A4, PYCR1, NHERF4, PBK, PRAP1, AGER, FBXO44, FAM193B, F10, FKBP1B, UGT2B7, LTK, PTPRD, MYZAP, ABHD6, DEPDC7, SMPDL3A, OSBPL7, PDK4, TCHP, TFF1, RECQL5, VIPR1, BMF, PRSS36, ZNF528, FMO5, TMEM176A, NPIPA1, PKLR, CYP4F12, UNC93A, SULT4A1, SLC2A2, FAM47E-STBD1, CD207, PLA2G4C, NEUROG3, REG4, PARPBP, MAF, TRPV1, ACAP3, RNF207, LAMA5, DTL, PLK1, EDN3, CYP2D6, HEATR4, GPRIN2, PTPRO, DOCK6, SLC23A1, ZBTB16, MS4A8, HDAC5, MICAL2, CES4A, TM6SF2, SLC5A9, UACA, AQP7, PRKAB2, GGN, ASPHD2, NCAPH, HCN3, CEACAM19, HYI, CDHR2, SLC5A12, LPIN3, PDPN, IGSF9, KISS1, LMNB1, APOB, WARS1, TMEM139, RETNLB, ITIH5, CCNB1, RNF215, LPIN2, HASPIN, EPHB3, PCSK9, SHBG, AGAP9, TMEM184A, SPSB3, SKA1, FGFBP1, BTNL9, ASPG, IL17RE, C8A, DEFB1, TBC1D3L, ASAH2, TSC22D3, BAHCC1, SFRP5, CDK10, BMP7, PRKD1, EGFL7, ENTPD8, ADHFE1, CYP3A4, TMEM80, OXER1, TRIM69, SFXN3, SLC3A1, CACNA2D4, ABCG1, OBSL1, GATM, SGK1, COLEC11, TMED7-TICAM2, CCDC152, CLASRP, ADCY4, CASTOR2, PIWIL4, DHX58, HLA-DOB, CNTFR, KLK13, AOC1, APOA1, RGS11, ACE, COL27A1, ANLN, FBXO17, UBD, AKAP19, CDKN3, RASA4, RAB27B, TUBGCP6, MT1H, LMTK1, CYP1A1, TMEM198, TNFRSF25, L3MBTL1, SCNN1D, PGGHG, MST1, SLC26A11, EPS8L3, SLC9A7, C8G, NEURL2, VPS37D, REEP6, GRAMD1B, ADCY6, CNGA1, SEMA5A, SH2D7, TMEM25, TRIM10, VWA2, FCHSD1, ACBD4, IL1RN, ACOX2, DRD4, PON3, IFNG, IGLL5, NPY, TBKBP1, PIM2, UGT1A4, ZNF354B, COL23A1, ARHGAP11A, SLC7A7, BATF2, SLC1A4, BEGAIN, TMEM229A, RUNDC3B, NPHP3, OAT, SCTR, SMLR1, SAXO4, UGT2A3, FRMD1, MYEOV, UBE2C, FOXO4, CATSPERG, MMP24, ANGPTL6, ZNF334, FTCD, SLC25A34, SPIRE2, CD36, BMAL2, SLC2A12, UNC5CL, ABCA10, PHF1, KCNG1, ULK1, BTNL8, CCDC9B, ADCK5, SPAG4, GABARAPL1
Column: mmc2.xlsx-DE_celiac_vs_Ctl-718_differentialy_expressed_DE_genes_between_celiac_disease_and_Ctl_using_DeSEq_and_GeneSpring
Caption: Supplementary Dataset 1

Genes (352): AOC1, DST, MICAL1, MEP1A, LTB4R, TSSK6, PDZK1, DEPDC7, SCNN1D, PLA2G4C, AGAP9, BTNL8, TMPRSS6, PDK4, BEGAIN, PMM1, PNPLA2, PSORS1C1, MAF, LBX2, SFI1, LAMB2, COL27A1, PDZD7, PTPRD, C1QTNF12, GLTPD2, POU5F1, CATSPERG, TNFRSF25, ZNF354B, PHF1, BST1, ADM, RASSF10, COL6A5, TMEM139, VSIG10L, F11, SYCP2, IFRD1, SLC39A4, PXDC1, UNKL, ZFYVE28, PLD4, MAMDC4, MICAL2, NPIPA1, PTPRH, NPY, OXER1, LPIN2, FBXO44, RNF186, CSAD, SLC52A3, EGFL7, ARHGEF16, ADAMDEC1, CYP2B6, RASA4, UNC5CL, KLKB1, MAB21L4, RETNLB, IFIT2, ENTPD8, ZBTB48, SSUH2, GADD45B, NPHP3, FBXO2, DHX58, AMN, H3C6, CD207, SPSB1, RAB6B, FADS6, NFATC4, LCN12, ABCA6, SLC22A4, SPRED3, SGK1, MZF1, EDN1, TP53I13, NPIPB4, TMEM198, TBC1D3L, NPIPB11, STOM, ZNF418, ZNF821, NIBAN3, ANK3, C8G, CACNA2D4, VEGFA, APOB, ZNF512B, BMP1, IRS2, SEMA5A, CPT1B, DMXL2, NABP1, SPIRE2, CA7, PRSS36, DNAH1, ENHO, MME, ARRDC2, GIGYF1, GNRH1, ZNF692, SPSB3, CCDC146, ABCG5, CIB2, NKD2, DEFB1, LAMA1, FKBP1B, TMEM176A, YPEL3, ANO9, TM4SF5, ZNF415, REEP6, GDPD2, COL16A1, SLC6A19, GGT1, CYP2J2, IRF7, TTLL3, PKIB, RIMKLB, GLI4, SH2D1B, UGT1A5, ENPP3, CD247, MAPKBP1, CYP1A1, SLC49A3, ABCB1, AGAP4, PTN, C8A, INTS6L, CATSPER2, HPX, AMDHD2, SPEG, IGF2BP1, LAMA5, ATG16L2, PRAP1, CXADR, TRPV6, SLC31A2, LAMB3, CLDND2, SLC34A3, ABHD6, ABTB1, SEMA3B, FOXO4, CDC14A, FAM47E-STBD1, ASAH2, SFXN3, PHLDB3, TBKBP1, ACOX2, HCN3, LSMEM1, NAALADL1, TUBGCP6, REG1B, SHBG, NR1I3, ARHGAP42, CCNL1, SLC39A5, WNT3, RHOU, TMEM150A, EPS8L2, BCO2, PLIN2, VPS37D, SLC7A7, RCN3, AGBL2, NPEPL1, ADHFE1, BAHCC1, IRF5, GNLY, RSRP1, SEC31B, SLC2A12, PLOD2, ZNF577, GUCA2A, PNISR, TBC1D2, GDA, PRR15, FCHSD1, PROCA1, BMP8B, DOCK6, SUSD2, SAXO4, PON3, RECQL5, ASAH2B, NUAK2, CA4, ACER2, ZBTB16, COL23A1, THSD4, BTNL3, ZNF257, AGER, MERTK, KDM8, TRIM10, SLC36A1, CLASRP, EGFL8, SLC9A3, STBD1, KLRC1, TXK, ECHDC2, AMY2B, OIT3, RUNDC3B, ADCY9, LRRC75B, ADAMTS10, BMP8A, PRODH, PER1, SLC19A3, SLC5A1, PLA2G6, DGAT2, GOLGA8A, PILRB, ITIH5, AKAP19, RNF215, HAPLN4, CA3, ULK1, PRCD, PTPRR, FBXO17, SMLR1, ACE, GOLGA8N, MICALL2, DBP, TRPV1, HDAC5, EVPL, MROH6, CDK10, MYO15B, RBM6, SLC25A42, SLC22A5, SLC3A1, MST1, PIWIL2, ADAMTSL5, ABCA10, PGGHG, TMEM37, EPHB6, SLC25A27, BTNL9, APOA4, C1orf115, SULT4A1, WDR19, ZNF334, PARP6, ANGPTL6, DRD4, SLC26A11, UPK3BL1, AGAP6, CD40LG, SLC23A1, CCDC9B, GRB7, IL11RA, NSMF, KCNG1, CEACAM20, DNHD1, ADCY4, NPNT, HSF4, CLRN1, TMEM74B, ZSCAN30, CDK18, CDHR2, CTSE, GGN, IGFBP3, COLEC11, GABBR1, TSHZ1, AQP7, SLC25A34, ENO3, TSPOAP1, KIFC2, TNFSF15, KISS1, CYP2S1, MEGF6, IL18, TSC22D3, UACA, NEIL1, HRH2, MAPK8IP3, SLC37A2, CHKB, SMPDL3A, CCL8, EFNA1, FAM193B, TM6SF2, NPC1L1, ASPRV1, ANKRD9, REG3G
Column: mmc2.xlsx-DE_celiac_vs_Ctl-Unnamed_15
Caption: Supplementary Dataset 1

Genes (63): ERCC6L, LMNB1, CCNA2, TENT5C, FGFBP1, PBK, SLC1A4, CDC20, SPA17, PSAT1, CDKN3, CCNB2, SLC9A7, CCNB1, SACK1D, SPAG4, CDCA8, REG4, HSPA4L, PYCR1, FIBIN, RPL39L, LDHB, GALNT5, GGH, PCSK9, RACGAP1, CA9, GINS4, JCHAIN, CENPA, CCL13, ALDH4A1, MELK, MAD2L1, VWA2, CLC, AGR2, CENPI, JPH1, LRP8, PARPBP, CHRNA5, HMMR, IL1RN, HGF, PHLDA2, DTL, TMED7-TICAM2, ECT2, BMAL2, ARHGAP11A, UBE2S, C4BPB, EPHB3, NEUROG3, SMOC2, XRCC4, RAB27B, SPINK4, ANLN, DLGAP5, CKAP4
Column: mmc2.xlsx-DE_celiac_vs_Ctl-Unnamed_17
Caption: Supplementary Dataset 1

Genes (82): CLSPN, SLC6A14, HASPIN, TAP1, PIM2, DUSP4, MMP3, ACP3, AUNIP, FCGR3A, TRIM69, F2RL2, KCNN3, NCAPH, GPT2, FCGR3B, FCRL5, SKA1, MCM10, FKBP11, BATF2, KIF2C, SAA1, RUMY4, TPX2, CEACAM7, CD24, CHI3L1, C2, TCHP, LAIR2, TRIP13, KIF4A, LPL, CXCL3, GZMB, MYEOV, RRM2, TNFRSF9, AGT, GBP5, TFF1, RNF182, PLK1, TIGIT, CEP55, ALDH1A2, E2F5, FCGR1A, ASPHD2, RUMY2, CENPW, OXCT1, MMP12, IFNG, DKK4, PTPRO, KPNA2, CCR10, STAT1, KIF11, PDPN, TNIP3, BUB1, CLIC6, BMP7, NETO2, HLA-DOB, PCLAF, DERL3, HK2, SAA2, LRG1, PRR11, FGF7, CXCL11, PTTG1, GBP1, TNFSF13B, IGLL5, TSPAN1, MYL4
Column: mmc2.xlsx-DE_celiac_vs_Ctl-Unnamed_19
Caption: Supplementary Dataset 1

Genes (208): PRKG2, TRPM6, KIFC3, ASPDH, FAM184A, RGS11, TMEM80, PAQR7, DHDH, SLC6A13, UNC93A, SELENOP, GSDME, SORBS3, LMNTD2, TMEM184A, CAMK2N1, RHOBTB2, FRMD1, HLF, TSNARE1, ACBD4, CYP2C9, SIGLEC15, PPARGC1A, RNF207, GAL3ST1, EPS8L3, SLC5A9, GDPD1, SEMA6C, FMO5, BEST4, CDC42BPG, PKLR, ANXA13, SH2D6, SCTR, ADCY2, NOXA1, CASTOR2, CDH16, EDN3, SLC17A4, PTH2R, KLHDC1, VNN1, OXT, NELL2, SFRP5, SCAMP5, GABARAPL1, OSBP2, SLC28A1, OTOP3, GUCA2B, OBSCN, GABRE, UGT1A4, TEF, SLC1A7, AQP10, CYP3A7, ZNF528, ENGASE, SYT8, F10, CYP4F12, TMEM220, APOA1, NEURL2, CDK20, MEP1B, HAPLN2, CYP2D6, SPATA25, TMEM86B, SLC5A11, NATD1, L3MBTL1, SCN3B, TLL1, CDHR5, CES4A, SLC16A5, BMF, C17orf67, MNMIP1, ASPA, IL17RE, LPIN3, RAPGEFL1, ACAP3, EXOC3L4, ADAMTS13, PCK1, PCSK4, FTCD, KLK13, MTMR11, OBSL1, ABCG1, RHBDL1, FOLH1, CYP4F2, SLC13A2, GPRIN2, ACSF2, CAPN13, CHRFAM7A, SLC5A12, TPSG1, ADH4, CEACAM19, NHERF4, RAB17, WIPF3, ASPG, ADCK5, PRKAB2, MKRN3, KIF12, CBS, PNPLA7, TMEM229A, FGFR3, HEATR4, ABCA5, CNTFR, VSTM2A, CRIP3, UGT1A3, CHAD, WNT9B, NEU4, MS4A10, TRIM3, UGT2B7, ACCS, MT1H, SLC10A2, LRAT, SLC15A1, MLXIPL, DIRAS2, TTC36, ADI1, TMEM25, TREH, CHST13, ALDOB, UPB1, CA11, IGSF9, SLC19A1, PRKD1, SLC2A5, CDK3, MMP11, MS4A8, SLC46A1, PFKFB4, PIWIL4, AIFM3, ABCC2, PHLPP2, OAT, UGT2A3, OSBPL7, MYZAP, G6PC1, TGFBR3L, KCNK15, GRAMD1B, CYP3A4, AGMO, CD36, FLCN, SAT2, CPNE6, ANKAR, MT1M, CCDC152, SORD, MT1G, CNGA1, USP2, LTK, HYI, MMP24, APOH, LIN7B, IGSF23, COL25A1, VIPR1, SNX32, GATM, ALS2CL, SOAT2, SLC6A12, LMTK1, SPHK1, DNASE1, SH2D7, SLC2A2, ADCY6, TMEM132E, SLC26A1
Column: mmc2.xlsx-DE_celiac_vs_Ctl-Unnamed_21
Caption: Supplementary Dataset 1

Genes (263): NQO1, SLC26A3, ARL14, TMPRSS15, DDTL, C6orf141, PTK6, NR0B2, GLYATL1, SETD9, SCAPER, SDR16C5, ACADM, UGT1A10, SULT1B1, ARL15, TMEM52, RAB40B, CA2, MYOT, TNFRSF19, MATN2, SLC2A7, ERICH5, OGN, SCN4B, AKAP9, ENPP5, STRADB, POU2AF2, VSIG10, EPHA10, PCK2, CYBRD1, WDR49, MAOB, SMPDL3B, FAM222A, MT1A, LDHD, MRO, SLC46A3, AADAC, SI, HPGD, ALDH1A1, CEACAM18, LRRC17, ZNF540, PBLD, CYP4F3, ALDH3A1, GSTA1, IGFBP4, IDUA, DHRS4, AKR1C2, SARM1, MIGA1, CMTM4, UTS2B, C19orf33, SHD, AMBP, HES6, AKR1C3, PROM1, PPP2R3A, THRB, LY6H, RASD1, CYP2C19, ADSS1, ARHGDIG, ETV2, SLC4A4, ABCG2, GAS2, TM4SF4, GLB1L, HAPLN1, ARVCF, MT1X, FAM25C, ELMO3, CFTR, FCER1A, PCSK2, AMPD1, SMOX, SLC28A2, SMIM1, GSTA4, PPL, BCL2L10, AKR7A3, LCN15, F13B, CCDC183, C4BPB, CMBL, AKR1C4, CES1, ACAD11, NT5E, SYNE4, PLXNA3, CNTN1, ADH1C, GPAT3, IYD, BAIAP3, PF4V1, BCHE, DDO, ACADSB, FSD1L, GCLM, HPGDS, LIPF, EPN3, ESRRG, HOMER2, ACSL1, CHST5, SPPL2B, SPTLC3, SLC38A11, ADH6, MOCS1, NAT8, RGN, KCNE2, UNC5D, DEFB131A, SHMT1, CIART, SNX30, KCNK16, NHSL1, SLC4A7, SLC25A37, ACRBP, ME1, AKR1B10, RPH3AL, TLCD4, TCP11L1, RHOD, LFNG, PHYH, TRPV3, CHP2, SPINK2, TFPI, VTN, SLC5A4, SSTR1, PAG1, HACL1, SLC16A4, GABRB3, GHRH, MT2A, UVSSA, TMED6, VILL, SLC25A15, NRTN, MT1F, CNDP1, FBP1, ISX, ANO7, STX19, MAPRE3, ACAT1, BRME1, BMX, ADPRHL1, DPP10, TINAG, TRMT61B, SLC23A3, MSMB, SLC9A2, CTSV, RDH5, SMOC1, PDIA2, ELL3, CBX7, B4GALT6, MCOLN3, CDKN2B, REEP1, CDKL1, KCNK10, FAM25G, GCNT4, ENTPD5, NRXN1, NEK10, PRXL2A, KLK11, HSD17B11, AKR1C1, DISP2, GC, PRKN, PPP1R36, AMACR, RNF128, EPHX1, GLYCTK, SSX2IP, MOCOS, GSG1, HMGCS2, AVIL, DPEP1, SCG5, ABCC3, TMT1A, TRIM36, PPP1R1A, GSTA2, NFIX, CDHR3, SLC35G1, TRHDE, MAPKAPK3, FN3K, NLRP2, CCK, CYP2C18, RARB, GLS, CTTNBP2, NBEAL1, NKX6-3, MT1E, SERPINB5, DIRAS3, MMP28, ACVR1C, SELENOW, DUSP26, GRB10, CYP26B1, HGD, FBP2, MATCAP2, MTURN, ANXA3, SFRP4, SYNE3, GULP1, LONRF3, S100A1, HTR1D, GNG13, ARHGAP42
Column: mmc2.xlsx-DE_celiac_vs_Ctl-Unnamed_23
Caption: Supplementary Dataset 1

Genes (688): KLRD1, PPP1R18, LCN2, MRAP2, CD40, FCN3, WIPF1, SLC15A3, SLC34A3, DOK2, RHEX, PIK3CD, SLC2A1, SH2D2A, CRTAM, PYHIN1, CIITA, VNN2, THEMIS, FCMR, MOB3A, CRELD2, TNFSF13, SIK1, EGR2, CLEC17A, CD163, CXCR5, MND1, CD83, PSME2, DEF6, PSMB8, PDCD1LG2, NCALD, LILRB3, FPR1, RIPK2, LIMD2, CD8A, P2RY6, C1QB, USP18, SLFN5, INPP5D, PAPLN, CELF2, MYO1G, CD79B, ETS1, IFI6, SEMA4A, TRAF3IP3, C16orf54, TIMD4, CASP1, SRM, CCL4L2, S100P, CYFIP2, TICRR, SERPINA3, AURKB, DUSP10, FAM20A, CXCR4, DAPP1, HVCN1, CD300A, XCL2, KIF21B, HLA-E, CXCR6, CD84, VPREB3, SIGLEC10, NDC80, MZB1, AKNA, COL17A1, GNA14, CALHM6, OAS3, IL16, ARHGDIB, IFI27L1, SLAMF7, HLA-DQB1, SH3PXD2B, TNF, CCR7, DDX60, KCNAB2, SIT1, ZC3H12A, NAMPT, RASSF2, GPX2, TNFSF11, SELPLG, SLCO4A1, CCL4, LAT, SAMD9L, PLA2G7, CCDC69, FCGR2A, ATF3, SEMA7A, MX1, FYB1, NLRC3, RASGRP1, IFI35, TRPV2, FST, HLA-DRB1, SNX22, BLM, CFP, SLC38A1, CD96, ZNFX1, NOS2, GIMAP4, ISG15, CXCL10, ITM2C, TSHZ2, AGAP2, MADCAM1, GPR55, CD19, RNF122, CD226, APOBEC3C, IL10, HERC5, TLR10, ETV7, SFMBT2, CDCA2, LY86, TAPBPL, IFI27, ABI3, KYNU, GPR171, SOCS1, NCF1, CDC25B, THEMIS2, SAMSN1, MEF2B, AKAP5, LBH, GRAMD2A, FREM1, KLRC2, NNMT, ST8SIA4, GZMH, GZMM, RFTN1, S1PR2, MYBL2, IGF2BP1, HSH2D, SH2D1A, TAC3, ARHGAP30, SAMD9, TMEM158, MPEG1, IFI16, S100A9, CXCL2, LAX1, LPXN, CCL5, LGALS9, GCSAM, LILRB2, CD79A, IRF1, E2F3, IKZF3, CD7, CD3E, E2F2, GNGT2, LYL1, JAK3, IDO1, PMAIP1, ARHGAP25, ABCC1, GPR68, MANF, CD52, FCGR2B, LAPTM5, C4A, MX2, MKI67, SHISAL2A, RARRES1, CNN2, LEF1, BLVRA, CLIC3, PDCD1, ASB2, LAMP3, MXRA5, APBB1IP, KLRK1, LAMP5, MS4A1, TMEM131L, LTA, MMP9, S100A8, H2BC5, DHRS9, BTN3A1, CDCA5, B3GNT6, SUSD3, CCR1, APOBR, PPP1R16B, TLR8, NCAPG, NEK2, CCNF, ARHGEF3, MAP3K8, APOL6, CD244, AOAH, ENKUR, OSMR, CORO1A, PARVB, KLRC3, IFITM1, IPCEF1, CMKLR1, SLC1A5, GBP2, VWF, DOCK11, CLEC2D, LMO4, CARD16, RNF213, CD86, NUP93, CD27, IL9R, XCL1, CLEC2B, CHST2, GABRA2, CMTM7, RGL4, TAGAP, OAS1, SP140, SIRPG, UBASH3A, BTK, MSN, B2M, KLHL6, STARD5, ACAP1, SERPINA9, CHI3L2, H3C10, IKZF2, TNFRSF13C, RUMY1, NFKBIE, CD6, ADA2, SHISA5, STK10, BIRC3, PSG4, SERPINB9, NKG7, FMNL1, KRT2, CD53, PRKCB, P2RY11, NCR3, ARG2, SLAMF8, LTF, GBP4, SPC24, SELP, GPR132, SNX10, HCST, FASN, TRIB3, TBC1D10C, HERC6, CCL3L3, RAC2, TGM2, CCR6, CD72, TCL1A, LCK, PARP9, CFB, APOBEC3G, BANK1, GZMA, CTLA4, NCKAP1L, PTPRC, CD37, ZAP70, CEACAM5, PML, TMSB4X, F13A1, LAMC2, CD274, ISG20, MCOLN2, CXCL5, APOLD1, PRR5L, DYSF, UTS2, TMEM163, IL21R, CCN4, FANCD2, ARHGAP9, REG1B, CLEC9A, RSAD2, ICOS, PSMB9, CCL18, IFIT1, FCHO1, CD69, TNFSF8, LGALS9C, IL1B, IFITM2, EBI3, SASH3, CENPF, ADAMTS9, C1orf54, C4B, NIBAN3, DTX1, SERPINF1, RAB33A, ARL4C, TNFRSF6B, RASSF5, TOX2, HROB, SYT11, KCND3, TMSB10, FGL2, CASP5, LCP1, HJURP, GPNMB, BBC3, C1orf162, BST2, GLDC, FCN1, EPSTI1, HK3, CD38, GPR18, IRF9, SLA, PLEKHF1, ITGB7, CD101, WDFY4, GIMAP5, P2RX5, PTAFR, TRAFD1, BATF3, ELMO1, IGF2BP3, SPAG5, SLA2, SHISAL1, SGTB, PIPOX, FRMD3, PRF1, JAK2, PI3, ANXA6, PNOC, FAM78A, TNFAIP2, TRAF1, LPIN1, TRIM22, FCRL6, CMPK2, ZBP1, LIME1, TOP2A, CD5, IL32, CD180, LTB, PKHD1L1, PLA2G2D, SLC11A2, RCSD1, CXCL1, GMFG, SRGN, TENM3, IFI30, MUC3A, LILRB4, CST7, IL27RA, CR1, CCL19, PTPRCAP, TACC3, ADGRF1, CCL20, TMEM200A, SPI1, STAT3, LGALS2, SLC2A3, PLSCR1, CPZ, HLA-B, TYMS, DMBT1, RELT, NFATC1, IKZF1, PLAAT4, LILRA5, PLEKHO1, P2RY10, IL18R1, ITGAL, WNT11, CIP2A, HAPLN3, BCAS4, BATF, BCO1, TRPM2, S1PR3, DUSP2, MUC4, NXPE1, SLC1A3, FCRL4, STX11, CGAS, PCBP3, NLRC5, DUOXA2, PKMYT1, POU2AF1, CCR5, POU2F2, TRPV6, GPR183, RNF145, APOL1, LPCAT1, WAS, IL24, PITPNC1, DOCK2, H2AC18, GRAP2, HLA-DOA, IL12RB2, LCP2, PCED1B, IFITM3, CXCL13, FOXM1, IFI44, SKAP1, CYBB, SOCS3, ADAM19, BTN3A3, STAMBPL1, PTPN22, TYMP, UHRF1, S1PR4, TRAT1, CLDN2, SLC25A48, PTPN7, SHCBP1, PDZK1IP1, CD160, ABCA1, REC8, CARD11, PARP14, SLC6A9, CCL23, VAV1, SLC7A5, SERPINA1, LAP3, TNFRSF13B, CD28, CD3G, GPR174, DOCK8, RGS19, OASL, TMIGD2, BICD1, CEACAM6, SH2D3C, CHST11, SNX20, EMILIN2, RUBCNL, ITK, CEACAM21, ITGB2, MUC1, GALNT14, HLA-DPB1, ACTB, PNCK, MMP25, SCIMP, SLC2A6, FGR, IL2RA, LSP1, ICAM1, HLA-DPA1, MAP4K1, IGFLR1, CYREN, HLA-DRB5, NEURL3, ITPRIPL1, GTSE1, CD2, GJB3, NFKBIZ, APOBEC3D, PLEK, P2RY8, HPS5, PARVG, CXCL9, TNFRSF11B, CCL3, STAP1, SPN, PCDH7, CD8B, SH3KBP1, CD163L1, IL12RB1, TBX21, RUNX3, THBD, RHOH, ST3GAL5, PDE6G, TIFAB, DNASE1L3, SELL, CCL28, PRKCQ, APOBEC3F, REG3G, IL18BP, ZC3H12C, CDC42EP5, AIM2, ST6GAL1, FCER1G, GYPC, SLC6A8, VRK1, HIVEP3, LY6E, IFIT3, MNDA, LGALS9B, PTGES, UBE2L6, PSTPIP1, OAS2, CYTH4, LIAT1, RASAL3, HBA1, ELOVL5, FGD3, BTN2A2, NICOL1, GRK3, GPR82, GPR65, NUGGC, FASLG, LAG3, CYSLTR2, NT5DC2, FGD6, LIMK1, HELZ2, ABCB4, DUOX2, PHF19, CCR9, IKBKE, PTPN6, ROBO1, FCRLA, RIPOR2, SP110, SLAMF6, NUP210, S1PR1, BCL2A1, FFAR2, SKA3, SLPI, GPSM3, BTLA, FDCSP, CSTA, NXPE3, FNBP1, HLA-F, STK17A, CD3D, SERPING1, BASP1, DOK3, PVRIG, TACSTD2, H2AC13, DENND2D, CCNE1, PAX5, XCR1, PREX1, RINL, ST3GAL1, IFI44L, HCLS1, BFSP2, ADAMTS2, RASGRP2, RAPGEF4, C19orf38
Column: mmc2.xlsx-DE_celiac_vs_Ctl-Unnamed_25
Caption: Supplementary Dataset 1

Genes (10): PARP9, SPI1, PPARGC1A, GPR183, AOAH, APOA1, CLDN15, GUCA2B, CHI3L2, MMP28
Column: mmc3.xlsx-Figure_3_C_D-Gene_TPM_vs_Beta_value_at_specific_mathylation_loci
Caption: Supplementary Dataset 2

Paper: PMC8113748
